Gene lists read by software from the paper's tables and supplementary files (Rummagene). Names were converted to human gene symbols, whatever the organism studied; row order is not kept.

Genes (7): VIM PLEC EMD GAPDH TUBA4A VCL PTK2
Column: pgae289_supplementary_data.docx-0-Symbol

Paper: PMC11316223
